Paper: PMC13538830
Gene lists read by software from the paper's tables and supplementary files (Rummagene). Names were converted to human gene symbols, whatever the organism studied; row order is not kept.

Column: Table8.xlsx-Top3_marker_genes-Top_marker_gene_1
Genes (8): CSMD1 FGFBP2 GNLY KLRF1 LEF1 MT-ND3 SLC4A10 TNFAIP3

Column: Table8.xlsx-Top3_marker_genes-Top_marker_gene_2
Genes (8): CD74 FOS ITGB1 MAP2K5 MYOM2 NELL2 RUNX2 SGCD

Column: Table8.xlsx-Top3_marker_genes-Top_marker_gene_3
Genes (7): BACH2 CHST11 FGFBP2 KLRF1 LGALS1 LYST PIK3R1
